Paper: PMC5742268
Source: Rummagene, which extracts columns of genes from supplementary tables. Genes are given as human symbols even where the study used another organism, and not in the table's order.

Column: fgene-08-00220.nxml--SMSReplicative_genotoxic_and_OISLasry_and_Ben-Neriah_2015
Caption: that induce senescence and in response to the micro-niche that host senescent cells (Table **1**)  SMS composition in different models of senescenceBMP6CCL1CCL8Eotaxin 3FASHGFICAM-1IGF-1IGFBP4IL-6IL-13IL-15NAP2TGFb1CCL5CCL17CCL27CSF1CXCL11Eotaxin 2FGF-6GDNFICAM-2IL-3IL-5IL-10IL-16L-selectinLAPLeptinLeptin RPDGF ABPDGF BBPRLSCFTGFb2TNFSF14VEGF R3
Genes (37): IL13 PIGF MMP10 ICAM3 IGFBP6 IL7 BMP6 CXCL1 CSF2 IL6 FAS CCL8 CD9 PTGES CCL13 BMP2 SERPINE1 CCL1 CCL2 IGFBP1 EGFR MMP1 CXCL5 CD55 HGF IL15 CSF2RB CCL7 FGF7 NAP1L4 ICAM1 MMP2 CCL16 IQGAP2 GEM CCL3 MMP3

Column: fgene-08-00220.nxml--SIRGenotoxicLasry_and_Ben-Neriah_2015
Genes (32): CXCL5 IGFBP4 ISG15 OLR1 USP18 IFIT1 NXN IFITM3 ETV5 IFIT2 CD9 OAS2 TNFRSF8 MX1 CXCL1 MX2 TLR1 CXCL3 TNFRSF19 PTGES IFIT3 IL1RN IGF2BP1 ICAM1 CXCL10 TLR2 CD14 CD40 CD276 CXCL9 OAS3 IGFBP1

Column: fgene-08-00220.nxml--SMSGenotoxicGaur_et_al_2017b
Genes (26): HGF KITLG CSF1 FGF6 IGFBP4 GDNF IL13 FAS ICAM1 CCL17 IL3 ICAM2 BMP6 PRL TNFSF14 SELL CCL5 IL15 IL5 CCL27 CCL1 NAP1L4 IL6 CXCL11 CCL8 IL10
